Gene lists read by software from the paper's tables and supplementary files (Rummagene). Names were converted to human gene symbols, whatever the organism studied; row order is not kept.

Genes (1722): AACS, AASS, ABCA8, ABCD2, ABHD14A, ABL2, ABLIM1, ABR, ABRAXAS1, ABTB2, ACADS, ACADVL, ACOX2, ACSL1, ACSL6, ACVR1, ADAM11, ADAM12, ADAM23, ADAMTS12, ADAMTS3, ADAMTS4, ADARB1, ADARB2, ADAT2, ADCK5, ADCYAP1R1, ADGRA1, ADGRE5, ADGRG1, ADI1, ADM, ADORA1, ADSS1, AFG1L, AFMID, AGAP2, AGFG2, AHNAK2, AJUBA, AK1, AKAP7, AKR7A2, ALDH1B1, ALDH4A1, ALG14, ALG6, ALG8, ALKBH2, ALKBH3, ALKBH4, ALKBH8, ALPK1, ALPK3, ALX4, AMIGO2, AMOTL2, AMPH, ANGPT2, ANK1, ANK2, ANK3, ANKRD35, ANKRD50, ANKS1A, ANP32A, ANP32B, ANXA11, ANXA2R, ANXA4, ANXA9, AP3B2, AP4S1, APBA2, APLP2, APMAP, APOBEC3B, APOBEC3C, APOBEC3F, APOBEC3G, APOL2, APOL6, APOLD1, AR, ARAP1, ARC, ARHGAP19, ARHGAP25, ARHGAP26, ARHGAP31, ARHGAP6, ARHGEF10L, ARHGEF37, ARHGEF39, ARHGEF6, ARHGEF7, ARID5A, ARL13B, ARL4A, ARL4C, ARL6IP1, ARL6IP5, ARMCX5, ARMH4, ARPIN, ARRDC1, ARSJ, ARSK, ART3, ASB9, ASIC4, ASS1, ATOSA, ATOX1, ATP11C, ATP1B2, ATP2B2, ATP5MC1, ATXN3, ATXN7L1, AURKA, AXL, AZGP1, AZIN2, B3GALNT2, B3GALT1, B3GALT6, B3GLCT, B3GNT2, B3GNT5, B3GNT9, B4GALT2, BAALC, BABAM2, BACH1, BACH2, BAG3, BAIAP2, BAIAP3, BAMBI, BBLN, BBOX1, BCAT1, BCL2L1, BCL2L12, BCL3, BCL6, BCORL1, BDH1, BDH2, BDNF, BEND3, BEND5, BEND6, BEST3, BIN3, BIVM, BLTP3A, BLVRB, BMP2K, BMPER, BMPR1A, BMX, BNIP1, BPNT1, BRCA2, BRIX1, BRSK1, BST2, BTBD3, BTN3A1, BTN3A2, BTN3A3, C10orf90, C19orf12, C19orf44, C1GALT1, C1QTNF2, C1QTNF3, C1QTNF6, C1R, C1RL, C1S, C1orf54, C1orf94, C20orf96, C2CD2, C2orf66, C2orf80, C7, CA11, CA14, CAB39L, CACNA1G, CACNA2D3, CACNB4, CADM1, CALD1, CALHM2, CAMK1G, CAMK2B, CAND2, CAPN1, CAPN2, CAPN5, CAPRIN2, CARD8, CARHSP1, CARMIL1, CASP8, CAT, CC2D2A, CCDC102A, CCDC106, CCDC126, CCDC149, CCDC191, CCDC24, CCDC28B, CCDC34, CCDC43, CCDC51, CCDC61, CCDC74A, CCDC74B, CCDC80, CCDC86, CCDC9B, CCN3, CCN4, CCNYL1, CCR1, CD101, CD200, CD276, CD34, CD4, CD44, CD82, CDC42EP3, CDC42EP5, CDH10, CDH13, CDH15, CDH2, CDH23, CDH5, CDHR1, CDHR2, CDK5RAP2, CDK6, CDKAL1, CDKL5, CDON, CDYL2, CEMIP2, CENPH, CENPS, CEP20, CEP41, CEP83, CES3, CFLAR, CGN, CGREF1, CHCHD10, CHCHD4, CHCHD6, CHCHD7, CHD3, CHFR, CHN1, CHPF, CHRDL1, CHRNA1, CHRNB1, CHRNE, CHST11, CHST15, CIAO2A, CILP, CIMIP2C, CIPC, CIRBP, CITED1, CLEC11A, CLEC1A, CLIC6, CLMB, CLMP, CLPP, CLSPN, CLTCL1, CMTM5, CNNM3, CNNM4, CNPY1, CNRIP1, CNTLN, CNTN1, CNTN2, CNTNAP3B, COA6, COA7, COBLL1, COG7, COIL, COL16A1, COL4A6, COL5A1, COL5A2, COL6A1, COL9A3, COLGALT2, COMMD7, COMMD9, COMT, COPZ2, COQ2, CPLANE1, CPLX1, CPNE5, CPQ, CPS1, CRACD, CRACDL, CREB3L1, CREG1, CRIM1, CRIPT, CRY2, CRYAB, CRYBG1, CRYBG3, CSGALNACT1, CSRNP1, CSRNP2, CSRP2, CTNNAL1, CTPS2, CTTNBP2, CUBN, CWC22, CXADR, CXCL14, CXCL16, CYB5R5, CYP27A1, CYP27C1, CYP2U1, CYP4F12, CYSLTR2, CYTL1, DAAM1, DAGLA, DAGLB, DBNDD1, DCBLD1, DCLRE1A, DCPS, DCTPP1, DCXR, DDC, DDIT4, DDO, DDR2, DDX60, DDX60L, DENND2D, DENND4A, DFFB, DGAT1, DGKH, DGKI, DGKQ, DGLUCY, DHRSX, DHX58, DIAPH2, DIO2, DIPK1B, DIS3L, DISP1, DISP3, DIXDC1, DLG2, DLGAP1, DLGAP3, DMRT1, DMXL2, DNAAF5, DNAH11, DNAH9, DNAJC17, DNAJC22, DNALI1, DNASE2, DNM3, DNMBP, DNMT3B, DNPH1, DOCK9, DOP1B, DPP3, DPP4, DPP6, DPP7, DRC9, DRD2, DROSHA, DSCAM, DTNB, DTX3, DTX3L, DUSP1, DUSP19, DUSP26, DUSP9, DYNLL2, DYRK3, DZIP1, E2F1, E2F2, E2F8, ECH1, ECSCR, ECSIT, EDA2R, EDN3, EEF1A2, EEF1AKMT3, EEPD1, EFEMP2, EFNA3, EFNB1, EFNB2, EFR3B, EFS, EGFR, EGR1, EGR2, EGR3, EHD1, EIF2D, ELL2, ELMO1, ELN, ELOVL4, ELOVL6, EMILIN1, EMILIN2, EMILIN3, EML6, EMP1, EMP3, ENC1, ENG, ENO3, ENPP2, ENTPD5, EPAS1, EPB41L1, EPB41L4A, EPB41L5, ERAP2, ERFE, ERG28, ERN1, ERRFI1, ERV3-1, ESRRG, ESYT1, ESYT2, ETV1, EVX1, EXD2, EXOC6B, EXT1, F11R, FAAP24, FABP3, FADS1, FAIM, FAIM2, FAM107B, FAM117A, FAM124A, FAM13A, FAM171A1, FAM171A2, FAM171B, FAM174C, FAM220A, FAM222A, FAM234A, FAM53C, FAM76A, FANCD2, FAP, FAR2, FARS2, FAS, FAT3, FAXC, FAXDC2, FBLIM1, FBLN1, FBN2, FBXL17, FBXO25, FBXO33, FBXW4, FCGR2A, FCGRT, FCRLB, FERMT1, FEZ2, FGD4, FGD6, FGF1, FGF14, FGFR1, FGFR1OP2, FGFR3, FHIT, FIBIN, FIGN, FJX1, FKBP5, FKBP8, FMN1, FMN2, FMO5, FN3K, FOS, FOXM1, FOXN4, FOXO6, FREM1, FRMD3, FRMPD1, FRMPD3, FRZB, FSD1, FUCA1, FUCA2, FUNDC1, FURIN, FXYD6, FYCO1, FZD4, FZD5, FZD6, FZD7, G0S2, GABRA4, GABRE, GAD1, GADD45A, GADD45B, GAL, GALC, GALK1, GALNS, GALNT1, GALNT18, GAN, GAP43, GAREM1, GARRE1, GAS7, GATB, GBP2, GBP4, GCH1, GCLC, GCNA, GDE1, GDF11, GDPD5, GFI1B, GFOD1, GHDC, GIMAP2, GINS2, GINS3, GINS4, GJA3, GKAP1, GLCCI1, GLG1, GLIPR1, GLRA2, GLRX2, GLT8D2, GM2A, GMEB1, GNAL, GPANK1, GPATCH3, GPC1, GPCPD1, GPER1, GPM6A, GPR12, GPR137C, GPR146, GPR158, GPR162, GPR19, GPR37L1, GPRC5C, GPRIN1, GPX7, GPX8, GRAMD1B, GRB10, GRB14, GRIK1, GRIK5, GRIN3A, GRK3, GRK5, GRM4, GRTP1, GSAP, GSE1, GSS, GSTM4, GSX1, GTF2IRD1, GTF3C6, GYPC, H1-10, H1-2, H2AC11, H2AC6, H2AX, H2BC21, H2BC5, HABP4, HAP1, HAUS3, HAX1, HBEGF, HDGF, HEATR5A, HELZ2, HEPACAM, HERC1, HEXIM1, HID1, HINT3, HIRIP3, HK2, HKDC1, HLA-DPB1, HNF4G, HNMT, HOPX, HOXA10, HOXA11, HOXA5, HOXA6, HOXA9, HOXB13, HOXB5, HOXB6, HOXB7, HOXB8, HOXC10, HOXC11, HOXC6, HOXC8, HOXD10, HOXD11, HOXD3, HOXD9, HPCAL1, HPS4, HRH1, HS6ST1, HSD17B11, HSD17B14, HSPA12A, HSPA1B, HSPA4L, HSPA6, HSPB1, HSPB6, IBA57, IBTK, IER2, IER5L, IFI16, IFI27L2, IFIH1, IFIT1, IFIT3, IFITM3, IFRD2, IFT70A, IFT70B, IFT88, IGDCC4, IGFBP4, IGFBP5, IGIP, IKZF4, IL17RC, IL33, INHBA, INO80D, INPP5D, INPP5J, INSYN2B, INTS7, INTU, IPO8, IQCN, IQSEC1, IQSEC2, IRAK1, IRAK1BP1, IRF6, IRS2, ISG15, ISLR2, ISOC2, ITGA10, ITGA7, ITGA9, ITGB8, ITGBL1, ITPR3, ITPRIP, ITPRIPL1, IZUMO4, JADE2, JAG1, JAK1, JAM2, JAZF1, JUP, KANK1, KAT5, KATNAL2, KAZALD1, KBTBD7, KBTBD8, KCNA2, KCNC3, KCNE4, KCNF1, KCNH2, KCNIP1, KCNJ16, KCNJ2, KCNJ4, KCNK10, KCNK2, KCNK3, KCNMA1, KCNMB2, KCNQ5, KCTD13, KCTD15, KCTD16, KDELR3, KDM1B, KEAP1, KIAA0040, KIAA0319, KIAA0513, KIAA1549L, KIAA1614, KIDINS220, KIF16B, KIF1A, KIF26B, KIF27, KLC4, KLF5, KLHL15, KLHL24, KLHL29, KLHL3, KLHL36, KLHL4, KREMEN1, L3MBTL2, LACTB, LAGE3, LAMA1, LAMA4, LAMB3, LAMP5, LARGE1, LARP1B, LDB2, LDLRAD4, LGALS3BP, LGALS9, LGALSL, LGI2, LGMN, LGR4, LHFPL2, LHFPL3, LIF, LINGO1, LMO2, LMTK1, LMTK3, LONRF2, LOX, LOXL1, LOXL3, LPCAT2, LPL, LRBA, LRFN1, LRFN4, LRIG1, LRRC10B, LRRC17, LRRK1, LRRK2, LRRN2, LRRN3, LRRTM1, LRRTM2, LRWD1, LSM11, LSMEM1, LTBP2, LTBP3, LTBR, LTV1, LUZP1, LY75, LYRM9, LYSMD1, LYSMD2, LZTFL1, LZTS2, LZTS3, MACROH2A2, MAF, MAFA, MAGI2, MAIP1, MAMDC2, MAML2, MAN1A1, MAN1C1, MAN2B1, MANSC1, MAP1B, MAP2K3, MAP2K5, MAP3K14, MAP3K3, MAP3K7CL, MAPK3, MAPKAPK3, MAPKBP1, MAPRE2, MARCHF3, MARCHF8, MASP1, MAST4, MBNL3, MCF2L, MCM2, MCM3, MCM5, MCPH1, MDM2, MECOM, MED24, MEGF9, METAP1D, METRNL, METTL18, METTL21A, MFAP4, MFGE8, MFSD1, MFSD12, MFSD2A, MGAM, MGMT, MGP, MGST2, MID2, MIDN, MIMS2, MINDY1, MISO1, MKNK2, MKS1, MLC1, MMAB, MMACHC, MMP14, MMP2, MOB3B, MON1A, MORN4, MPP2, MPPE1, MPPED2, MPV17L2, MR1, MRAP2, MRAS, MRC2, MRPL11, MRPL15, MRPL23, MRPL24, MRPL27, MRPL3, MRPL34, MRPS15, MRPS7, MSRB3, MT1M, MTCL1, MTHFD1L, MTM1, MTMR1, MTX3, MVB12A, MVB12B, MVP, MX1, MXD1, MYADM, MYCBP2, MYH7, MYLK, MYO10, MYO16, MYO1D, MYO1E, MYO5C, MYORG, MYT1, MZT2A, MZT2B, NAALADL2, NABP1, NABP2, NACC2, NADK2, NAGK, NAGPA, NAIF1, NALCN, NANOS1, NAV1, NBEA, NCKAP5, NCKAP5L, NCR3LG1, NDUFA9, NDUFB10, NDUFC1, NDUFS2, NEDD9, NEK1, NEK11, NEU1, NEUROD1, NEXN, NFATC1, NFIC, NFKB1, NFKBIL1, NHERF1, NINJ1, NIPAL2, NIPAL3, NKX2-5, NKX3-1, NLE1, NLRC5, NLRP1, NLRX1, NME1, NME4, NMI, NMT2, NMU, NOCT, NPC1, NPHP3, NPHP4, NPM3, NPPA, NPR1, NPTX1, NPTXR, NRARP, NRCAM, NRDE2, NRGN, NRIP3, NRP1, NRSN1, NRXN2, NSMAF, NSMCE1, NTHL1, NTN1, NUDT11, NUDT3, NUP210, NUPR1, NXF1, NXN, NYNRIN, OAS1, OAS2, OAS3, OAT, OCEL1, ODAD3, ODC1, OGA, OGDHL, OLIG1, OPHN1, OPLAH, OPTN, ORC6, OSBPL6, OSCAR, OTP, P2RX5, P2RX6, P2RX7, P4HTM, PABPC1, PAFAH2, PAG1, PAIP2B, PAK1, PAPSS2, PAQR8, PAQR9, PARD3B, PARP10, PARP14, PARP2, PARP3, PARP8, PARP9, PATJ, PC, PCBP4, PCDH12, PCDH15, PCDH17, PCDH7, PCDHA10, PCDHB10, PCDHB11, PCDHB14, PCDHB3, PCDHB5, PCDHB7, PCDHB8, PCDHB9, PCDHGA1, PCDHGA2, PCDHGA3, PCDHGA6, PCDHGA9, PCDHGB2, PCDHGB3, PCYOX1, PDE1C, PDE4A, PDE4D, PDE4DIP, PDE6D, PDE7B, PDGFA, PDGFC, PDK2, PDLIM2, PDLIM4, PDLIM7, PDXK, PDZD2, PDZD4, PEG10, PELI1, PEMT, PER2, PER3, PEX11A, PEX5L, PFKFB3, PFKFB4, PGCKA1, PGGHG, PHF11, PHF19, PHGDH, PHKA2, PHLDA1, PIANP, PIGB, PIGC, PIGH, PIGK, PIK3AP1, PIK3IP1, PIK3R1, PIM1, PINK1, PIP4K2A, PIP4K2C, PIP5KL1, PIPOX, PIR, PIRT, PITHD1, PITPNM2, PKIB, PKN1, PLA2G3, PLA2G4C, PLAC9, PLCD1, PLCD3, PLCD4, PLCH1, PLCXD1, PLEKHA4, PLEKHA6, PLEKHB1, PLEKHG1, PLEKHG5, PLIN3, PLPP2, PLPP7, PLXNA3, PLXNA4, PLXNB3, PMP2, PNCK, PNMA8B, PNP, PNPLA2, PNPLA3, PNRC1, POLE2, POLE4, POLG, POLR2A, POLR2L, POLR3G, PON2, POSTN, POU6F1, PPARGC1A, PPARGC1B, PPFIA3, PPFIBP1, PPFIBP2, PPIL1, PPM1E, PPM1J, PPM1L, PPP1R13B, PPP1R1B, PPP1R2, PPP1R3B, PPP2R5A, PPT1, PRDM10, PRDM5, PRDX2, PRICKLE2, PRIMA1, PRKAR1B, PRKAR2B, PRKCD, PRKRA, PRMT6, PROCA1, PROM1, PRPH, PRR19, PRR29, PRRX1, PSD, PSMB8, PSORS1C1, PTCHD4, PTGFRN, PTHLH, PTK7, PTPA, PTPN12, PTPRN2, PTPRT, PTX3, PUS7, PXMP4, PYCR1, PYCR3, PYGB, PYM1, QNG1, QRSL1, QSOX1, QTMAN, QTRT1, RAB11FIP3, RAB36, RAB3IL1, RABIF, RAC3, RAD51B, RAD51D, RAI1, RAI14, RAMP2, RANBP9, RAP1GAP, RAPGEF3, RAPGEF4, RARG, RASAL2, RBL1, RBM14, RBM41, RBM43, RBMXL1, RBPMS, RCHY1, RCOR2, RDH10, RETSAT, RFC4, RFTN2, RFX4, RGCC, RGL3, RGR, RGS14, RGS17, RGS2, RGS6, RHBDF2, RHOB, RHOJ, RHPN2, RIC1, RIMBP2, RIMKLA, RIN1, RIN2, RMI2, RNASEH2B, RNASEL, RND1, RND2, RNF112, RNF152, RNF157, RNF175, RNF19B, RNF207, RNF214, RPH3A, RPS6KA4, RRAS2, RREB1, RTL6, RTN4RL2, RTTN, RUNDC3A, RYBP, S100A13, S100A16, S100A2, S100A4, SACS, SAMD10, SAMD9, SAMD9L, SAMHD1, SARNP, SASS6, SAT1, SBNO2, SCD5, SCFD2, SCG2, SCHIP1, SCN10A, SCN2A, SCN4B, SCPEP1, SCRG1, SDCBP, SELPLG, SEMA3A, SEMA6C, SENP1, SEPTIN4, SEPTIN5, SEPTIN8, SERINC2, SERINC5, SERPINE2, SERPINH1, SERTAD1, SESN2, SETBP1, SFRP1, SFXN4, SGCE, SGTB, SH3BGRL, SH3BP1, SH3BP2, SH3BP4, SH3GLB2, SH3TC1, SH3TC2, SH3YL1, SHD, SHF, SHFL, SHLD3, SHTN1, SIK1, SIRPA, SIRT1, SIX6, SKI, SLA, SLC11A2, SLC13A3, SLC15A2, SLC16A1, SLC16A10, SLC16A14, SLC18A1, SLC19A1, SLC1A3, SLC1A5, SLC22A17, SLC22A5, SLC25A30, SLC25A4, SLC25A48, SLC26A4, SLC26A7, SLC27A3, SLC29A4, SLC2A10, SLC30A1, SLC30A3, SLC35F3, SLC35G1, SLC38A1, SLC39A8, SLC41A2, SLC43A2, SLC44A1, SLC47A1, SLC4A10, SLC4A1AP, SLC4A7, SLC68A1, SLC6A11, SLC6A9, SLC7A11, SLC9A1, SLC9A3, SLC9A9, SLCO2A1, SLFN5, SLITRK1, SLITRK3, SLX4, SMARCAL1, SMARCE1, SMIM10L2B, SMIM14, SMOX, SMPD1, SNCB, SNTB1, SNX29, SOCS3, SOD3, SORBS1, SORBS2, SORBS3, SORCS2, SOX1, SOX2, SOX21, SP100, SP110, SP140L, SPACA9, SPARCL1, SPATA13, SPATA20, SPOCK2, SPON2, SPRY3, SPRYD4, SPTAN1, SPTLC2, SREBF1, SSH3, ST3GAL5, ST3GAL6, ST6GALNAC4, ST6GALNAC6, ST7, STARD13, STEAP3, STK3, STK32B, STK32C, STON1, STOX1, STRIP2, STUM, STX6, STX7, SUFU, SUV39H1, SYBU, SYDE1, SYN2, SYNE1, SYNE2, SYNGR1, SYNGR2, SYT17, TACC2, TACO1, TAF10, TAF12, TAF3, TAGLN2, TANGO6, TAP2, TAPBPL, TARS3, TBC1D16, TBC1D22B, TBC1D8, TBKBP1, TBL1XR1, TBX2, TCEAL1, TCIM, TCN2, TDRD3, TDRKH, TDRP, TEK, TENT4B, TENT5C, TEP1, TERT, TESK2, TET1, TET2, TEX15, TF, TFAP4, TFDP2, TFEB, TFPI, TG, TGFB1, TGFB1I1, TGFB3, TGFBRAP1, TGIF2, THBS2, THBS4, THSD4, THYN1, TIAM1, TIAM2, TIFA, TIMCC, TIMM21, TIMP4, TIPARP, TIPE1, TK2, TLCD1, TLE2, TLE6, TLK1, TLL2, TLN2, TLR3, TLR4, TM4SF1, TM7SF2, TMEM101, TMEM117, TMEM121B, TMEM126A, TMEM131L, TMEM150C, TMEM154, TMEM168, TMEM178A, TMEM218, TMEM233, TMEM237, TMEM254, TMEM263, TMEM268, TMEM38A, TMEM38B, TMEM45A, TMEM50B, TMEM54, TMEM71, TMEM94, TMSB10, TMT1A, TMT1B, TMTC2, TMTC4, TMUB1, TNC, TNFRSF11B, TNFRSF12A, TNFRSF14, TNFRSF25, TNFSF12, TNFSF13, TNN, TNS2, TNS3, TOM1L1, TOMM40L, TOR1B, TP53INP2, TPMT, TPRN, TPST2, TRA2A, TRAF3IP2, TRAF5, TRAM2, TRANK1, TRERF1, TRIB3, TRIM14, TRIM22, TRIM38, TRIM46, TRIM62, TRIM69, TRIO, TRIP6, TRMT9B, TRNP1, TRPM3, TRPM8, TSC22D2, TSC22D3, TSGA10, TSHZ2, TSKU, TSPAN11, TSPAN15, TTBK1, TTC27, TTC7B, TTC9B, TTLL12, TTYH1, TTYH2, TUBA4A, TUBB4B, TUBB6, TUFT1, TXLNB, TXNDC15, TXNRD2, UAP1, UBA7, UBE2E1, UBE2L6, UBL4A, UBR3, UBXN11, UBXN8, UCHL1, UFC1, ULBP1, UNC13B, UNC5B, UNC93B1, UROD, USE1, USP18, USP2, USP21, USP25, USP30, USP45, UST, UXS1, VAMP4, VASN, VAT1L, VCL, VEGFA, VEPH1, VGF, VMA22, VPS33A, VPS35L, VPS50, VPS52, VRK2, VSNL1, VXN, WASF1, WASF2, WASHC4, WDR18, WDR45, WDR47, WDR49, WDR76, WNK1, WSCD1, XBP1, YJU2, YPEL1, ZBED1, ZBED3, ZBTB12, ZBTB14, ZBTB20, ZBTB26, ZBTB38, ZBTB4, ZBTB47, ZBTB7B, ZC3H7B, ZC3HC1, ZCCHC14, ZCCHC2, ZCCHC4, ZDHHC14, ZDHHC23, ZEB2, ZFP36, ZFP37, ZFYVE1, ZHX2, ZIC2, ZKSCAN2, ZMYND8, ZNF10, ZNF16, ZNF18, ZNF219, ZNF28, ZNF280C, ZNF300, ZNF32, ZNF341, ZNF347, ZNF358, ZNF365, ZNF37A, ZNF440, ZNF467, ZNF532, ZNF546, ZNF573, ZNF576, ZNF586, ZNF605, ZNF608, ZNF618, ZNF624, ZNF630, ZNF688, ZNF689, ZNF703, ZNF747, ZNF761, ZNF765, ZNF782, ZNF827, ZNF835, ZNF878, ZNF883, ZNRF2, ZSWIM5, ZSWIM6, ZXDA, ZYG11B
Column: noab115_suppl_supplementary_table_s3.xlsx-Sheet1-Unnamed_0
Caption: test, Bonferroni, P < .001; fold change >I2I for at least 1 time point (**Supplementary Table S3**)  Click here for additional data file

Genes (1731): AACS, AASS, ABCA8, ABCD2, ABHD14A, ABL2, ABLIM1, ABR, ABRAXAS1, ABTB2, ACADS, ACADVL, ACOX2, ACSL1, ACSL6, ACVR1, ADAM11, ADAM12, ADAM23, ADAMTS12, ADAMTS3, ADAMTS4, ADARB1, ADARB2, ADAT2, ADCK5, ADCYAP1R1, ADGRA1, ADGRG1, ADI1, ADM, ADORA1, ADSS1, AFG1L, AFMID, AGAP2, AGFG2, AHNAK2, AJUBA, AK1, AKAP7, AKR7A2, ALDH1B1, ALDH4A1, ALG14, ALG6, ALG8, ALKBH2, ALKBH3, ALKBH4, ALKBH8, ALPK1, ALPK3, ALX4, AMIGO2, AMOTL2, AMPH, ANGPT2, ANK1, ANK2, ANK3, ANKRD34A, ANKRD35, ANKRD50, ANKS1A, ANP32A, ANP32B, ANXA11, ANXA2R, ANXA4, ANXA9, AP3B2, AP4S1, APBA2, APLP2, APMAP, APOBEC3B, APOBEC3C, APOBEC3F, APOBEC3G, APOL2, APOL6, APOLD1, AR, ARAP1, ARC, ARHGAP19, ARHGAP25, ARHGAP26, ARHGAP31, ARHGAP6, ARHGEF10L, ARHGEF37, ARHGEF39, ARHGEF6, ARHGEF7, ARID5A, ARL13B, ARL4A, ARL4C, ARL6IP1, ARL6IP5, ARMCX5, ARMH4, ARRDC1, ARSJ, ARSK, ART3, ASB9, ASIC4, ASS1, ATOSA, ATOX1, ATP11C, ATP1B2, ATP2B2, ATP5MC1, ATXN3, ATXN7L1, AURKA, AXL, AZGP1, B3GALNT2, B3GALT1, B3GALT6, B3GLCT, B3GNT2, B3GNT5, B3GNT9, B4GALT2, BAALC, BABAM2, BACH1, BACH2, BAG3, BAIAP2, BAIAP3, BAMBI, BBLN, BBOX1, BCAT1, BCL2L1, BCL2L12, BCL3, BCL6, BCORL1, BDH1, BDH2, BDNF, BEND3, BEND5, BEND6, BEST3, BIN3, BIVM, BLTP3A, BLVRB, BMP2K, BMPER, BMPR1A, BMX, BNIP1, BPNT1, BRCA2, BRIX1, BRSK1, BST2, BTBD3, BTN3A1, BTN3A2, BTN3A3, C10orf90, C19orf12, C19orf44, C1GALT1, C1QTNF2, C1QTNF3, C1QTNF6, C1R, C1RL, C1S, C1orf54, C1orf94, C20orf96, C2CD2, C2orf66, C2orf80, C7, CA11, CA14, CAB39L, CACNA1G, CACNA2D3, CACNB4, CADM1, CALD1, CALHM2, CAMK1G, CAMK2B, CAND2, CAPN1, CAPN2, CAPN5, CAPRIN2, CARD8, CARHSP1, CARMIL1, CASP8, CAT, CC2D2A, CCDC102A, CCDC106, CCDC126, CCDC149, CCDC191, CCDC24, CCDC28B, CCDC34, CCDC43, CCDC51, CCDC61, CCDC74A, CCDC74B, CCDC80, CCDC86, CCDC9B, CCN4, CCNYL1, CCR1, CD101, CD200, CD276, CD34, CD4, CD44, CD82, CDC42EP3, CDC42EP5, CDH10, CDH13, CDH15, CDH2, CDH23, CDH5, CDHR1, CDHR2, CDK5RAP2, CDK6, CDKAL1, CDKL5, CDON, CDYL2, CEMIP2, CENPH, CEP20, CEP41, CEP83, CES3, CFLAR, CGN, CGREF1, CHCHD10, CHCHD4, CHCHD6, CHCHD7, CHD3, CHFR, CHN1, CHPF, CHRDL1, CHRNA1, CHRNB1, CHRNE, CHST11, CHST15, CIAO2A, CILP, CIMIP2C, CIPC, CIRBP, CITED1, CLEC11A, CLEC1A, CLIC6, CLMB, CLMP, CLPP, CLSPN, CLTCL1, CMTM5, CNNM3, CNNM4, CNPY1, CNRIP1, CNTLN, CNTN1, CNTN2, CNTNAP3B, COA6, COA7, COBLL1, COG7, COIL, COL16A1, COL4A6, COL5A1, COL5A2, COL6A1, COL9A3, COLGALT2, COMMD7, COMMD9, COMT, COPZ2, COQ2, CPLANE1, CPLX1, CPNE5, CPQ, CPS1, CRACD, CRACDL, CREB3L1, CREG1, CRIM1, CRIPT, CRY2, CRYAB, CRYBG3, CSGALNACT1, CSRNP1, CSRNP2, CSRP2, CTNNAL1, CTPS2, CTTNBP2, CUBN, CWC22, CXADR, CXCL14, CXCL16, CYB5R5, CYP27A1, CYP27C1, CYP2U1, CYP4F12, CYSLTR2, CYTL1, DAAM1, DAGLA, DAGLB, DBNDD1, DCBLD1, DCLRE1A, DCPS, DCTPP1, DCXR, DDC, DDIT4, DDO, DDR2, DDX60, DDX60L, DENND2D, DENND4A, DFFB, DGAT1, DGKH, DGKI, DGKQ, DGLUCY, DHRSX, DHX58, DIAPH2, DIO2, DIPK1B, DIS3L, DISP1, DISP3, DIXDC1, DLG2, DLGAP1, DLGAP3, DMRT1, DMXL2, DNAAF5, DNAH11, DNAH9, DNAJC17, DNAJC22, DNALI1, DNASE2, DNM3, DNMBP, DNMT3B, DNPH1, DOCK9, DOP1B, DPP3, DPP4, DPP6, DPP7, DRC9, DRD2, DROSHA, DSCAM, DTNB, DTX3, DTX3L, DUSP1, DUSP14, DUSP19, DUSP26, DUSP9, DYNLL2, DYRK3, DZIP1, E2F1, E2F2, E2F8, ECH1, ECSCR, ECSIT, EDA2R, EDN3, EEF1A2, EEF1AKMT3, EEPD1, EFEMP2, EFNA3, EFNB1, EFNB2, EFR3B, EFS, EGFR, EGR1, EGR2, EGR3, EHD1, EIF2D, ELL2, ELMO1, ELN, ELOVL4, ELOVL6, EMILIN1, EMILIN2, EMILIN3, EML6, EMP1, EMP3, ENC1, ENG, ENO3, ENPP2, ENTPD5, EPAS1, EPB41L1, EPB41L4A, EPB41L5, EPPK1, ERAP2, ERFE, ERG28, ERN1, ERRFI1, ERV3-1, ESRRG, ESYT1, ESYT2, ETV1, EVX1, EXD2, EXOC6B, EXT1, F11R, FAAP24, FABP3, FADS1, FAIM, FAIM2, FAM107B, FAM117A, FAM124A, FAM13A, FAM171A1, FAM171A2, FAM171B, FAM174C, FAM220A, FAM222A, FAM234A, FAM53C, FAM76A, FANCD2, FAP, FAR2, FARS2, FAS, FAT3, FAXC, FAXDC2, FBLIM1, FBLN1, FBN2, FBXL17, FBXO25, FBXO33, FBXW4, FCGR2A, FCGRT, FCRLB, FERMT1, FEZ2, FGD4, FGD6, FGF1, FGF14, FGFR1, FGFR1OP2, FGFR3, FHIT, FIBIN, FIGN, FJX1, FKBP5, FKBP8, FMN1, FMN2, FMO5, FN3K, FOS, FOXM1, FOXN4, FOXO6, FREM1, FRMD3, FRMPD1, FRMPD3, FRZB, FSD1, FUCA1, FUCA2, FUNDC1, FURIN, FXYD6, FYCO1, FZD4, FZD5, FZD6, FZD7, G0S2, GABRA4, GABRE, GAD1, GADD45A, GADD45B, GAL, GALC, GALK1, GALNS, GALNT1, GALNT18, GAN, GAP43, GAREM1, GARRE1, GAS7, GATB, GBP2, GBP4, GCH1, GCLC, GCNA, GDE1, GDF11, GDPD5, GFI1B, GFOD1, GHDC, GIMAP2, GINS2, GINS3, GINS4, GJA3, GKAP1, GLCCI1, GLG1, GLIPR1, GLRA2, GLRX2, GLT8D2, GM2A, GMEB1, GNAL, GPANK1, GPATCH3, GPC1, GPCPD1, GPER1, GPM6A, GPR12, GPR137C, GPR146, GPR158, GPR162, GPR19, GPR37L1, GPRC5C, GPRIN1, GPX7, GPX8, GRAMD1B, GRB10, GRB14, GRIK1, GRIK5, GRIN3A, GRK3, GRK5, GRM4, GRTP1, GSAP, GSE1, GSS, GSTM4, GSX1, GTF2IRD1, GTF3C6, GYPC, H1-10, H1-2, H2AC11, H2AC6, H2AX, H2BC21, H2BC5, HABP4, HAP1, HAUS3, HAX1, HBEGF, HDGF, HEATR5A, HELZ2, HEPACAM, HERC1, HEXIM1, HID1, HINT3, HIRIP3, HK2, HKDC1, HLA-DPB1, HNF4G, HNMT, HOPX, HOXA10, HOXA11, HOXA5, HOXA6, HOXA9, HOXB13, HOXB5, HOXB6, HOXB7, HOXB8, HOXC10, HOXC11, HOXC6, HOXC8, HOXD10, HOXD11, HOXD3, HOXD9, HPCAL1, HPS4, HRH1, HS6ST1, HSD17B11, HSD17B14, HSPA12A, HSPA1B, HSPA4L, HSPA6, HSPB1, HSPB6, IBA57, IBTK, IER2, IER5L, IFI16, IFI27L2, IFIH1, IFIT1, IFIT3, IFITM3, IFRD2, IFT70A, IFT88, IGDCC4, IGFBP4, IGFBP5, IGIP, IKBKE, IKZF4, IL17RC, IL33, INHBA, INO80D, INPP5D, INPP5J, INSYN2B, INTS7, INTU, IPO8, IQCN, IQSEC1, IQSEC2, IRAK1, IRAK1BP1, IRF6, IRS2, ISG15, ISLR2, ISOC2, ITGA10, ITGA7, ITGA9, ITGB8, ITGBL1, ITPR3, ITPRIP, ITPRIPL1, IZUMO4, JADE2, JAG1, JAK1, JAM2, JAZF1, JUP, KANK1, KAT5, KATNAL2, KAZALD1, KBTBD7, KBTBD8, KCNA2, KCNC3, KCNE4, KCNF1, KCNH2, KCNIP1, KCNJ16, KCNJ2, KCNJ4, KCNK10, KCNK2, KCNK3, KCNMA1, KCNMB2, KCNQ5, KCTD13, KCTD15, KCTD16, KDELR3, KDM1B, KEAP1, KIAA0040, KIAA0319, KIAA0513, KIAA1549L, KIAA1614, KIDINS220, KIF16B, KIF1A, KIF26B, KIF27, KLC4, KLF5, KLHL15, KLHL24, KLHL29, KLHL3, KLHL36, KLHL4, KREMEN1, L3MBTL2, LACTB, LAGE3, LAMA1, LAMA4, LAMB3, LAMP5, LARGE1, LARP1B, LDB2, LDLRAD4, LGALS3BP, LGALS9, LGALSL, LGI2, LGMN, LGR4, LHFPL2, LHFPL3, LIF, LINGO1, LMO2, LMTK1, LMTK3, LONRF2, LOX, LOXL1, LOXL3, LPCAT2, LPL, LRBA, LRFN1, LRFN4, LRIG1, LRRC10B, LRRC17, LRRK1, LRRK2, LRRN2, LRRN3, LRRTM1, LRRTM2, LRWD1, LSM11, LSMEM1, LTBP2, LTBP3, LTBR, LTV1, LUZP1, LY75, LYRM9, LYSMD1, LYSMD2, LZTFL1, LZTS2, LZTS3, MACROH2A2, MAF, MAFA, MAGI2, MAMDC2, MAML2, MAN1A1, MAN1C1, MAN2B1, MANSC1, MAP1B, MAP2K3, MAP2K5, MAP3K14, MAP3K3, MAP3K7CL, MAPK3, MAPKAPK3, MAPKBP1, MAPRE2, MARCHF3, MARCHF8, MASP1, MAST4, MBNL3, MCF2L, MCM2, MCM3, MCM5, MCPH1, MDM2, MECOM, MED24, MEGF9, METAP1D, METRNL, METTL18, METTL21A, MFAP4, MFGE8, MFSD1, MFSD12, MFSD2A, MGAM, MGMT, MGP, MGST2, MID2, MIDN, MIMS2, MINDY1, MISO1, MKNK2, MKS1, MLC1, MLLT6, MMAB, MMACHC, MMP14, MMP2, MOB3B, MON1A, MORN4, MPP2, MPPE1, MPPED2, MPV17L2, MR1, MRAP2, MRAS, MRC2, MRPL11, MRPL15, MRPL23, MRPL24, MRPL27, MRPL3, MRPL34, MRPS15, MRPS7, MSRB3, MT1M, MTCL1, MTHFD1L, MTM1, MTMR1, MTX3, MVB12A, MVB12B, MVP, MX1, MXD1, MYADM, MYCBP2, MYH7, MYLK, MYO10, MYO16, MYO1D, MYO1E, MYO5C, MYORG, MYT1, MZT2A, MZT2B, NAALADL2, NABP1, NABP2, NACC2, NADK2, NAGK, NAGPA, NAIF1, NALCN, NANOS1, NAV1, NBEA, NCKAP5, NCKAP5L, NCOR2, NCR3LG1, NDUFA9, NDUFB10, NDUFC1, NDUFS2, NEDD9, NEK1, NEK11, NEU1, NEUROD1, NEXN, NFATC1, NFIC, NFKB1, NFKBIL1, NHERF1, NINJ1, NIPAL2, NIPAL3, NKX2-5, NKX3-1, NLE1, NLRC5, NLRP1, NLRX1, NME1, NME4, NMI, NMT2, NMU, NOCT, NPC1, NPHP3, NPHP4, NPM3, NPPA, NPR1, NPTX1, NPTXR, NRARP, NRCAM, NRDE2, NRGN, NRIP3, NRP1, NRSN1, NRXN2, NSMAF, NSMCE1, NTHL1, NTN1, NUDT11, NUDT3, NUP210, NUPR1, NXF1, NXN, NYNRIN, OAS1, OAS2, OAS3, OAT, OCEL1, ODAD3, ODC1, OGA, OGDHL, OLIG1, OPHN1, OPLAH, OPTN, ORC6, OSBPL6, OSCAR, OTP, P2RX5, P2RX6, P2RX7, P4HTM, PABPC1, PAFAH2, PAG1, PAIP2B, PAK1, PALM2AKAP2, PAPSS2, PAQR8, PAQR9, PARD3B, PARP10, PARP14, PARP2, PARP3, PARP8, PARP9, PATJ, PC, PCBP4, PCDH12, PCDH15, PCDH17, PCDH7, PCDHA10, PCDHB10, PCDHB11, PCDHB14, PCDHB16, PCDHB3, PCDHB5, PCDHB7, PCDHB8, PCDHB9, PCDHGA1, PCDHGA2, PCDHGA3, PCDHGA6, PCDHGA9, PCDHGB2, PCDHGB3, PCGF2, PCYOX1, PDE1C, PDE4A, PDE4D, PDE4DIP, PDE6D, PDE7B, PDGFA, PDGFC, PDK2, PDLIM2, PDLIM4, PDLIM7, PDXK, PDZD2, PDZD4, PEG10, PELI1, PEMT, PER2, PER3, PEX11A, PEX5L, PFKFB3, PFKFB4, PGCKA1, PGGHG, PHF11, PHF19, PHGDH, PHKA2, PHLDA1, PIANP, PIGB, PIGC, PIGH, PIGK, PIK3AP1, PIK3IP1, PIK3R1, PIM1, PINK1, PIP4K2A, PIP4K2C, PIP5KL1, PIPOX, PIR, PIRT, PITHD1, PITPNM2, PKIB, PKN1, PLA2G3, PLA2G4C, PLAC9, PLCD1, PLCD3, PLCD4, PLCH1, PLCXD1, PLEKHA4, PLEKHA6, PLEKHB1, PLEKHG1, PLEKHG5, PLIN3, PLPP2, PLPP7, PLXNA3, PLXNA4, PLXNB3, PMP2, PNCK, PNMA8B, PNP, PNPLA2, PNPLA3, PNRC1, POLE2, POLE4, POLG, POLR2A, POLR2L, POLR3G, PON2, POSTN, POU6F1, PPARGC1A, PPARGC1B, PPFIA3, PPFIBP1, PPFIBP2, PPIL1, PPM1E, PPM1J, PPM1L, PPP1R13B, PPP1R1B, PPP1R2, PPP1R3B, PPP2R5A, PPT1, PRDM10, PRDM5, PRDX2, PRICKLE2, PRIMA1, PRKAR1B, PRKAR2B, PRKCD, PRKRA, PRMT6, PROCA1, PROM1, PRPH, PRR19, PRR29, PRRX1, PSD, PSMB8, PSORS1C1, PTCHD4, PTGFRN, PTHLH, PTK7, PTPA, PTPN12, PTPRN2, PTPRT, PTX3, PUS7, PXMP4, PYCR1, PYCR3, PYGB, PYM1, QNG1, QRSL1, QSOX1, QTMAN, QTRT1, RAB11FIP3, RAB36, RAB3IL1, RABIF, RAC3, RAD51B, RAD51D, RAI1, RAI14, RAMP2, RANBP9, RAP1GAP, RAPGEF3, RAPGEF4, RARG, RASAL2, RASL10B, RASSF5, RBL1, RBM14, RBM41, RBM43, RBMXL1, RBPMS, RCC1L, RCHY1, RCOR2, RDH10, RETSAT, RFC4, RFTN2, RFX4, RGCC, RGL3, RGR, RGS14, RGS17, RGS2, RGS6, RHBDF2, RHOB, RHOJ, RHPN2, RIC1, RIMBP2, RIMKLA, RIN1, RIN2, RMI2, RNASEH2B, RNASEL, RND1, RND2, RNF112, RNF152, RNF157, RNF175, RNF19B, RNF207, RNF214, RPH3A, RPS6KA4, RRAS2, RREB1, RTL6, RTN4RL2, RTTN, RUNDC3A, RYBP, S100A13, S100A16, S100A2, S100A4, SACS, SAMD10, SAMD9, SAMD9L, SAMHD1, SARNP, SASS6, SAT1, SBNO2, SCD5, SCFD2, SCG2, SCHIP1, SCN10A, SCN2A, SCN4B, SCPEP1, SCRG1, SDCBP, SELPLG, SEMA3A, SEMA6C, SENP1, SEPTIN4, SEPTIN5, SEPTIN8, SERINC2, SERINC5, SERPINE2, SERPINH1, SERTAD1, SESN2, SETBP1, SFRP1, SFXN4, SGCE, SGTB, SH3BGRL, SH3BP1, SH3BP2, SH3BP4, SH3GLB2, SH3TC1, SH3TC2, SH3YL1, SHD, SHF, SHFL, SHLD3, SHTN1, SIK1, SIRPA, SIRT1, SIX6, SKI, SLA, SLC11A2, SLC13A3, SLC15A2, SLC16A1, SLC16A10, SLC16A14, SLC18A1, SLC19A1, SLC1A3, SLC1A5, SLC22A17, SLC22A5, SLC25A30, SLC25A4, SLC25A48, SLC26A4, SLC26A7, SLC27A3, SLC29A4, SLC2A10, SLC30A1, SLC30A3, SLC35F3, SLC35G1, SLC38A1, SLC39A8, SLC41A2, SLC43A2, SLC44A1, SLC47A1, SLC4A10, SLC4A1AP, SLC4A7, SLC68A1, SLC6A11, SLC6A9, SLC7A11, SLC9A1, SLC9A3, SLC9A9, SLCO2A1, SLFN5, SLITRK1, SLITRK3, SLX4, SMARCAL1, SMARCE1, SMIM14, SMOX, SMPD1, SNCB, SNTB1, SNX29, SOCS3, SOD3, SORBS1, SORBS2, SORBS3, SORCS2, SOX1, SOX2, SOX21, SP100, SP110, SP140L, SPACA9, SPARCL1, SPATA13, SPATA20, SPOCK2, SPON1, SPON2, SPRY3, SPRYD4, SPTAN1, SPTLC2, SRCIN1, SREBF1, SRSF8, SSH3, ST3GAL5, ST3GAL6, ST6GALNAC4, ST6GALNAC6, ST7, STARD13, STEAP3, STK3, STK32B, STK32C, STON1, STOX1, STRIP2, STUM, STX6, STX7, SUFU, SUV39H1, SYBU, SYDE1, SYN2, SYNE1, SYNE2, SYNGR1, SYNGR2, SYT17, TACC2, TACO1, TAF10, TAF12, TAF3, TAGLN2, TANGO6, TAP2, TAPBPL, TARS3, TBC1D16, TBC1D22B, TBC1D7, TBC1D8, TBKBP1, TBL1XR1, TBX2, TCEAL1, TCIM, TCN2, TDRD3, TDRKH, TDRP, TEK, TENT4B, TENT5C, TEP1, TERT, TESK2, TET1, TET2, TEX15, TF, TFAP4, TFDP2, TFEB, TFPI, TG, TGFB1, TGFB1I1, TGFB3, TGFBRAP1, TGIF2, THBS2, THBS4, THSD4, THYN1, TIAM1, TIAM2, TIFA, TIMCC, TIMM21, TIMP4, TIPARP, TIPE1, TK2, TLCD1, TLE2, TLE6, TLK1, TLL2, TLN2, TLR3, TLR4, TM4SF1, TM7SF2, TMEM101, TMEM117, TMEM121B, TMEM126A, TMEM131L, TMEM150C, TMEM154, TMEM168, TMEM178A, TMEM218, TMEM233, TMEM237, TMEM254, TMEM263, TMEM268, TMEM38A, TMEM38B, TMEM45A, TMEM50B, TMEM54, TMEM71, TMEM94, TMSB10, TMT1A, TMT1B, TMTC2, TMTC4, TMUB1, TNC, TNFRSF11B, TNFRSF12A, TNFRSF14, TNFRSF25, TNFSF12, TNFSF13, TNN, TNS2, TNS3, TOM1L1, TOMM40L, TOR1B, TP53INP2, TPMT, TPRN, TPST2, TRA2A, TRAF3IP2, TRAF5, TRAM2, TRANK1, TRERF1, TRIB3, TRIM14, TRIM22, TRIM38, TRIM46, TRIM62, TRIM69, TRIO, TRIP6, TRMT9B, TRNP1, TRPM3, TRPM8, TSC22D2, TSC22D3, TSGA10, TSHZ2, TSKU, TSPAN11, TSPAN15, TTBK1, TTC27, TTC7B, TTC9B, TTLL12, TTYH1, TTYH2, TUBA4A, TUBB4B, TUBB6, TUFT1, TXLNB, TXNDC15, TXNIP, TXNRD2, UAP1, UBA7, UBE2E1, UBE2L6, UBL4A, UBR3, UBXN11, UBXN8, UCHL1, UFC1, UHRF1, ULBP1, UNC13B, UNC5B, UNC93B1, UROD, USE1, USP18, USP2, USP21, USP25, USP30, USP45, UST, UXS1, VAMP4, VASN, VAT1L, VCL, VEGFA, VEPH1, VGF, VMA22, VPS33A, VPS35L, VPS50, VPS52, VRK2, VSNL1, VXN, WASF1, WASF2, WASHC4, WDR18, WDR45, WDR47, WDR49, WDR76, WNK1, WSCD1, XBP1, YJU2, YPEL1, ZBED1, ZBED3, ZBTB12, ZBTB14, ZBTB20, ZBTB26, ZBTB38, ZBTB4, ZBTB47, ZBTB7B, ZC3H7B, ZC3HC1, ZCCHC14, ZCCHC2, ZCCHC4, ZDHHC14, ZDHHC23, ZEB2, ZFP36, ZFP37, ZFYVE1, ZHX2, ZIC2, ZKSCAN2, ZMYND8, ZNF10, ZNF16, ZNF18, ZNF219, ZNF28, ZNF280C, ZNF300, ZNF32, ZNF341, ZNF347, ZNF358, ZNF365, ZNF37A, ZNF440, ZNF467, ZNF532, ZNF546, ZNF573, ZNF576, ZNF586, ZNF605, ZNF608, ZNF618, ZNF624, ZNF630, ZNF688, ZNF689, ZNF703, ZNF747, ZNF761, ZNF765, ZNF782, ZNF827, ZNF835, ZNF878, ZNF883, ZNRF2, ZSWIM5, ZSWIM6, ZXDA, ZYG11B
Column: noab115_suppl_supplementary_table_s3.xlsx-Sheet1-symbol
Caption: test, Bonferroni, P < .001; fold change >I2I for at least 1 time point (**Supplementary Table S3**)  Click here for additional data file

Genes (7): CD274, GAPDH, HEXIM1, LTAP1, MX1, OAS1, TUBB3
Column: noab115_suppl_supplementary_material.docx-0-Gene
Caption: was analyzed by fluorescence-activated cell sorting (FACS, Calibur). Experimental details are available in the **Supplementary Methods**  Click here for additional data file

Paper: PMC8485441
